Paper: PMC4081082
Source: Rummagene, which extracts columns of genes from supplementary tables. Genes are given as human symbols even where the study used another organism, and not in the table's order.

Column: gku465.nxml--mRNA
Caption: cooperativity. In summary, we defined the following constrains for candidates of functional RNA triplexes: \documentclass[1**2**]  Stability time of RNA complexes during MDS production run (in pico seconds)RPS6KA5HTRA2ZNF121EDA2RMUC1ABT1GOLM1CCDC3PLXNB1NPHP1KAT2BC19orf69CDKN1A
Genes (12): ABT1 GOLM1 EDA2R KAT2B PLXNB1 MUC1 NPHP1 CCDC3 HTRA2 ZNF121 ERICH4 RPS6KA5

Column: gku465.nxml--Gene
Genes (13): HTRA2 MUC1 KAT2B ZNF121 PLXNB1 ERICH4 GOLM1 ABT1 RPS6KA5 CDKN1A EDA2R CCDC3 NPHP1
